Source: Rummagene, which extracts columns of genes from supplementary tables. Genes are given as human symbols even where the study used another organism, and not in the table's order.

Genes (17): BCCIP BUB1B CDK2 CEP55 DMC1 EMSY ERCC5 FANCD2 FANCG HMG20B HSF2BP PALB2 PLK1 RAD51 SEM1 SYCP3 USP21
Column: genes-12-01229.nxml--Protein
Caption: have been reported with potential functions including DNA repair, fork stability, and cell-cycle control (**Table 1**)  BRCA2 binding partners and their cellular functionsRAD51DMC1PALB2EMSYDSS1MEILB2SYCP3FANCD2FANCGXPGBCCIPPol ηCDK2PLK1USP21BRAF35p/CAFBUBR1Filamin ACEP55Nonmuscle myosin IIC (NM-IIC)p53

Paper: PMC8394001
